Source: Rummagene, which extracts columns of genes from supplementary tables. Genes are given as human symbols even where the study used another organism, and not in the table's order.

Genes (10): BCHE HEXA G6PC1 SERPINA1 CFTR HBB GJB2 ACADM GBA1 PAH
Column: v1.xml-Table_A_1-Unnamed_0

Genes (20): BRCA1 PMS1 MLH1 SEMA4A XRCC2 PALB2 APC MSH6 BRCA2 TP53 SMAD4 PMS2 PTCH1 STK11 MUTYH MSH2 CHEK2 CDH1 AXIN2 POLE
Column: v1.xml-Table_A2-Unnamed_0

Paper: PMC6741782
